Paper: PMC9310525 (part 3 of 3)
Gene lists read by software from the paper's tables and supplementary files (Rummagene). Names were converted to human gene symbols, whatever the organism studied; row order is not kept.

Column: jciinsight-7-159832-s066.xlsx-cl_13_ciliated-Unnamed_0
Caption: Supplemental table 3
Genes (1323): ABCA13, ABCA5, ABCA7, ABCC5, ABHD2, ABI2, ACKR4, ACOT11, ACSS1, ACTN4, ACYP1, ADAM12, ADD3, ADGB, ADGRA3, ADGRE5, ADGRF1, ADGRV1, ADPGK, ADPRS, AFDN, AGBL2, AGPAT3, AGR3, AHCTF1, AHI1, AHNAK, AHNAK2, AK7, AK8, AK9, AKAP11, AKAP14, AKAP6, AKAP8L, AKAP9, AKNA, AKT2, ALCAM, ALDH3B1, ALMS1, ALPK1, AMPD3, ANAPC5, ANK3, ANKDD1B, ANKFN1, ANKFY1, ANKMY1, ANKRD11, ANKRD13D, ANKRD18A, ANKRD18B, ANKRD26, ANKRD28, ANKRD36, ANKRD36B, ANKRD36C, ANKRD42, ANKRD45, ANKRD54, ANKRD66, ANKS1A, ANKUB1, ANKZF1, AP2B1, AP3M2, AP4M1, APOBEC4, APPL2, ARAP2, ARFGAP1, ARFGEF3, ARGLU1, ARHGAP18, ARHGAP32, ARHGAP39, ARHGAP5, ARHGEF28, ARHGEF38, ARID1B, ARL13B, ARL6, ARMC2, ARMC3, ARMC9, ARMH1, ARMH4, ARRDC4, ARSD, ATF6B, ATF7IP2, ATOSA, ATP13A1, ATP2A2, ATP2A3, ATP2B4, ATP2C2, ATP6V0A2, ATP9A, ATP9B, ATR, ATRX, ATXN1, ATXN2, AZIN1, B3GNT5, B4GALNT3, B9D1, BAG6, BAIAP2, BAIAP2L1, BAIAP3, BASP1, BAZ2B, BBOF1, BBS2, BBS4, BBS5, BBS9, BCAS1, BCAS3, BCL2L1, BCLAF1, BCO2, BDH1, BEST4, BICDL2, BIN3, BLTP1, BPTF, BRF1, BTAF1, BTBD3, BTBD9, BUD23, C10orf67, C10orf95, C11orf16, C12orf75, C19orf44, C1orf141, C1orf87, C20orf96, C21orf58, C22orf15, C2CD2L, C2orf81, C3orf52, C5AR1, C6orf118, C6orf62, C7orf57, C9orf72, CAB39, CABCOCO1, CABIN1, CACNA1D, CACNG6, CALML4, CAMSAP1, CAPN2, CAPN7, CAPS, CAPS2, CAPSL, CARS1, CASZ1, CATIP, CATSPER2, CC2D2A, CCDC125, CCDC13, CCDC138, CCDC14, CCDC146, CCDC148, CCDC157, CCDC17, CCDC170, CCDC171, CCDC180, CCDC181, CCDC187, CCDC190, CCDC191, CCDC24, CCDC30, CCDC33, CCDC39, CCDC40, CCDC57, CCDC60, CCDC66, CCDC69, CCDC74A, CCDC78, CCDC80, CCDC81, CCDC82, CCDC88C, CCN2, CCNL2, CCP110, CD164, CD164L2, CD24, CD38, CD59, CDC14A, CDC14B, CDC16, CDC42BPG, CDH1, CDHR3, CDHR4, CDK10, CDK13, CDKL1, CDS1, CELF1, CELSR1, CENATAC, CEP104, CEP112, CEP126, CEP128, CEP135, CEP162, CEP164, CEP170B, CEP290, CEP41, CEP43, CEP44, CEP78, CEP83, CEP89, CEP95, CEP97, CEPT1, CERKL, CES1, CES2, CES4A, CETN2, CFAP100, CFAP107, CFAP119, CFAP126, CFAP144, CFAP157, CFAP184, CFAP206, CFAP20DC, CFAP210, CFAP221, CFAP251, CFAP263, CFAP276, CFAP298, CFAP299, CFAP300, CFAP43, CFAP44, CFAP45, CFAP46, CFAP47, CFAP52, CFAP53, CFAP54, CFAP57, CFAP58, CFAP65, CFAP69, CFAP70, CFAP73, CFAP74, CFAP77, CFAP90, CFAP91, CFAP92, CFAP95, CFAP96, CFLAR, CGN, CHD2, CHD4, CHD7, CHKA, CHST6, CHST9, CIBAR2, CIMAP1B, CIMAP3, CIMIP1, CIMIP2B, CIMIP6, CIPC, CKB, CLBA1, CLDN3, CLHC1, CLIC6, CLIP1, CLMN, CLXN, CMIP, CMTM4, CNKSR1, CNST, CNTNAP3, CNTRL, COBL, COG7, COL21A1, COL28A1, COQ4, COQ8B, CORO7, CPEB4, CPLANE1, CRACDL, CRIP1, CRIP2, CROCC, CROCC2, CRY2, CSNK1G1, CSNK1G2, CSPP1, CSTPP1, CTNNAL1, CTNNB1, CTSS, CTXN1, CUEDC1, CXXC4, CYB561, CYB561A3, CYB5D1, CYP4B1, CYP4X1, CYTH1, D2HGDH, DAPP1, DAW1, DCAF8, DCDC1, DCDC2B, DDI2, DDR1, DDX17, DDX42, DDX5, DENND2B, DENND2C, DENND4A, DENND6B, DGKH, DGKZ, DGLUCY, DHRS9, DHX30, DHX32, DHX57, DIAPH2, DIP2A, DIXDC1, DLEC1, DMD, DMKN, DMWD, DMXL2, DNAAF1, DNAAF10, DNAAF11, DNAAF3, DNAAF4, DNAAF8, DNAAF9, DNAH1, DNAH10, DNAH11, DNAH12, DNAH2, DNAH3, DNAH5, DNAH6, DNAH7, DNAH9, DNAI1, DNAI2, DNAI3, DNAI4, DNAI7, DNAJA4, DNAJB13, DNAJB2, DNAJC10, DNAJC16, DNAJC27, DNAL1, DNALI1, DNASE1, DNHD1, DOP1A, DRC1, DRC10, DRC11, DRC12, DRC2, DRC3, DRC4, DRC5, DRC7, DRC8, DRC9, DTHD1, DTX2, DUOX1, DUOXA1, DUSP18, DUSP4, DYDC2, DYNC1H1, DYNC2H1, DYNC2I1, DYNC2I2, DYNC2LI1, DYNLRB2, DYNLT4, DYNLT5, DYRK1B, DYRK2, DZANK1, DZIP1, DZIP1L, DZIP3, ECT2L, EEF2K, EEIG1, EFCAB10, EFCAB12, EFCAB6, EFCAB7, EFHB, EFHC1, EFHC2, EIF4G3, ELK3, EML1, EMSY, ENAH, ENKD1, ENKUR, ENOSF1, ENPP4, ENPP5, EP400, EPB41L1, EPB41L4B, EPN1, EPPIN, ERBB2, ERBB4, ERGIC1, ERGIC3, ERICH3, ERICH5, ESPN, ESRRG, ESYT2, ETNK1, ETV6, EVI5, EVL, EWSR1, EXOC3, EXOC7, EXPH5, EXTL2, EZR, F11R, FABP6, FAM111A, FAM120A, FAM131A, FAM13A, FAM149A, FAM161A, FAM184A, FAM216B, FAM221A, FAM227A, FAM229B, FAM47E, FAM76A, FAM81B, FANK1, FARP2, FAXDC2, FBXL2, FBXO15, FBXO36, FBXW9, FHAD1, FHIP1B, FILIP1, FLACC1, FLCN, FLVCR1, FMN1, FOCAD, FOXJ1, FOXO3, FOXP1, FOXP2, FRMPD2, FSD1L, FTO, FYB2, GAK, GALNS, GALNT3, GAPVD1, GAS2L2, GBP1, GCC2, GCLC, GDI1, GET1, GFM2, GFOD2, GGA1, GIPR, GK, GK5, GLB1L, GLCCI1, GLIS3, GLYR1, GNA11, GNA14, GNS, GOLGA6L9, GOLGA8B, GOLGB1, GPATCH2, GPBP1, GPR107, GPR162, GRAMD1C, GRAMD2A, GRIN3B, GRM7, GSE1, GSTA1, GSTA2, GSTM2, GTF2I, GTF2IRD2, GTF3C1, HACD4, HAGHL, HDAC10, HDAC7, HDGF, HEATR5B, HECTD1, HECTD4, HEMK1, HGS, HIP1R, HIPK1, HIPK2, HIPK3, HMGXB3, HOATZ, HSD17B13, HSP90AA1, HSPA4L, HSPBP1, HSPH1, HYDIN, ICA1L, IDS, IFT122, IFT140, IFT172, IFT27, IFT38, IFT43, IFT46, IFT54, IFT56, IFT57, IFT70A, IFT74, IFT80, IFT81, IFT88, IGF1R, IGF2BP2, IGFBP7, IGSF10, IK, IKBKB, IKZF2, IL5RA, IL6R, INHBB, INTS3, INTU, IP6K1, IQANK1, IQCE, IQCH, IQCK, IQSEC1, IQUB, IRAK1BP1, IRX3, ITGB8, JADE1, JAK2, JHY, KANSL1L, KATNAL2, KATNIP, KCNE1, KCNRG, KCTD12, KDM1B, KDM2A, KDM4A, KDM5C, KDM7A, KHDC4, KIAA0232, KIAA0753, KIAA0825, KIAA1671, KIAA2012, KIF19, KIF21A, KIF27, KIF3A, KIF3B, KIF6, KIF9, KLHDC10, KLHL6, KMT2A, KMT5C, KNDC1, KPNA1, KPNA3, KTN1, LAMC2, LARP4B, LCA5, LCA5L, LCOR, LDLRAD1, LDLRAD4, LEKR1, LENG8, LIAT1, LIMS1, LLGL2, LMLN, LMNTD1, LONP2, LPAR3, LPGAT1, LPIN1, LRBA, LRGUK, LRP11, LRRC10B, LRRC23, LRRC27, LRRC34, LRRC36, LRRC4, LRRC43, LRRC45, LRRC46, LRRC49, LRRC56, LRRC71, LRRC73, LRRC74B, LRRFIP1, LRRIQ1, LRRIQ3, LRTOMT, LRWD1, LUC7L, LY75, LYST, LZTFL1, MACF1, MAGI1, MAK, MAML2, MAP1A, MAP1B, MAP3K19, MAP3K2, MAP4K4, MAP6, MAP9, MAPK10, MAPK15, MAPK8IP1, MAPK8IP3, MAPRE3, MARCHF10, MARCHF6, MARK3, MATCAP2, MAU2, MBTPS1, MCM3AP, MDH1B, MDM2, MDM4, MDN1, MED25, METRN, MFSD2A, MFSD6, MICAL3, MINDY4, MIPEP, MKS1, MLF1, MLLT6, MLXIP, MNS1, MOK, MORN1, MORN2, MORN3, MORN5, MPDZ, MPHOSPH9, MRLN, MRNIP, MROH1, MS4A8, MSI2, MTA1, MTF1, MTSS1, MTSS2, MTURN, MUC15, MUC16, MUC4, MYB, MYCBPAP, MYEF2, MYO1E, MYO5C, MYO6, MZF1, N4BP2, N4BP2L2, NAP1L4, NAT1, NAT14, NAV2, NBEA, NBR1, NCBP3, NEBL, NEDD1, NEIL1, NEK1, NEK10, NEK11, NEK4, NEK5, NFE2L1, NHLRC4, NIN, NIPBL, NKTR, NME5, NME7, NME9, NPEPPS, NPHP1, NPHP3, NPIPA1, NPIPB5, NRP2, NSUN7, NUCB2, NUDC, NUMB, NUP50, NWD1, ODAD1, ODAD2, ODAD3, ODAD4, ODF2, ODF2L, OFD1, OGA, OGFR, OMG, ORAI2, OSBPL3, OSBPL6, OSCP1, OTUD4, OTUD7B, OXR1, OXTR, P4HTM, PACRG, PALLD, PALMD, PANK2, PAPOLA, PARP14, PASK, PAXBP1, PBRM1, PCLO, PCM1, PCNX4, PCSK5, PDCD6IP, PDE4DIP, PDE8B, PDK4, PDS5B, PEAK1, PELI1, PER1, PGAP1, PGM2L1, PHC1, PHC3, PHIP, PHTF1, PIAS2, PIAS3, PIBF1, PIERCE1, PIGQ, PIH1D2, PILRB, PITPNM1, PKD1, PKIG, PLAC8, PLCB4, PLCH1, PLEC, PLEKHG7, PLEKHS1, PLIN5, PLPPR3, PLTP, PLXNB1, PLXNB2, PNISR, PNKP, POFUT2, POGZ, POLQ, POLR2J3, POMT2, POU2AF1, PPIL6, PPM1H, PPOX, PPP1R14C, PPP1R16A, PPP1R36, PPP1R42, PPP4R1, PPP4R3B, PPP6R1, PPP6R3, PRDM2, PRICKLE2, PRKAR1A, PRKX, PROM1, PROS1, PROSER3, PRP4K, PRR14L, PRR29, PRRC2B, PRRT3, PRSS12, PSCA, PSD3, PSME4, PTBP3, PTPN3, PTPRF, PTRH1, PUM2, PWWP2B, PXN, PZP, RAB11FIP1, RAB36, RAB3B, RAB3IP, RABGAP1L, RABL2A, RABL2B, RABL6, RAD9A, RALGAPA1, RALGAPA2, RALGDS, RALGPS2, RANBP10, RANBP2, RASAL2, RASGEF1B, RB1CC1, RBM10, RBM12B, RBM14, RBM20, RBM25, RBM41, RBM5, RBM6, RC3H1, RCAN3, REC8, RERE, REV3L, RFX2, RFX3, RGL2, RGS12, RGS22, RHOU, RHPN1, RHPN2, RIBC1, RIBC2, RIMKLB, RIPOR2, RNPC3, ROPN1L, RP1, RPGR, RPGRIP1L, RRAD, RRP12, RSPH1, RSPH10B, RSPH14, RSPH3, RSPH4A, RSPH9, RSRP1, RUFY3, RUNDC1, RUNX1, RUVBL1, RUVBL2, RXRA, SAMD15, SAMD4B, SAMHD1, SANBR, SATB1, SAXO2, SAXO4, SAXO6, SCAF11, SCAMP4, SCGB2A1, SCO2, SCPEP1, SEC14L3, SEC16A, SECISBP2L, SEMA3C, SENP7, SERPINI2, SETD2, SETD4, SETX, SF1, SF3B2, SFI1, SFPQ, SFXN2, SFXN3, SGMS2, SGSM2, SGSM3, SH3D19, SHANK2, SHOC2, SHPRH, SHROOM3, SLC11A2, SLC12A7, SLC13A3, SLC20A1, SLC20A2, SLC22A23, SLC22A4, SLC23A1, SLC25A29, SLC25A36, SLC27A1, SLC27A2, SLC2A10, SLC35A3, SLC35E2B, SLC36A4, SLC38A6, SLC44A4, SLC4A11, SLC4A8, SLC7A2, SLC7A6, SLC9A8, SLF1, SLFN13, SLFN5, SMAD2, SMAP2, SMARCA4, SMG1, SMG7, SMIM22, SMIM5, SMPD2, SMPD3, SMYD2, SNED1, SNTB1, SNTN, SNX13, SNX14, SNX29, SOAT1, SON, SORBS2, SORT1, SPA17, SPACA9, SPAG1, SPAG16, SPAG17, SPAG6, SPAG8, SPATA13, SPATA17, SPATA18, SPATA33, SPATA6, SPATA6L, SPATA7, SPEF1, SPEF2, SPEN, SPG11, SPG7, SPICE1, SPIRE2, SPMIP6, SPPL2B, SPTAN1, SPTBN1, SQLE, SRCIN1, SREK1, SRGAP3, SRSF4, SS18, SSBP4, ST6GALNAC6, STAT6, STEAP3, STING1, STK11IP, STK33, STK36, STMND1, STOM, STOML3, STOX1, STPG1, STRBP, STX16, STX2, STX7, STXBP4, SUGP2, SULT1A1, SUN1, SUPT20H, SYAP1, SYNE1, SYNE2, SYNGAP1, SYTL2, SYTL3, TACC2, TARBP1, TAX1BP1, TBC1D32, TBC1D8, TC2N, TCEANC2, TCERG1, TCF25, TCP11L2, TCTN1, TCTN2, TEAD1, TEKT1, TEKT2, TEKT4, TEX26, TEX9, THADA, TIPE1, TJP3, TLCD2, TMC4, TMC5, TMED8, TMEM107, TMEM120B, TMEM131, TMEM138, TMEM154, TMEM190, TMEM212, TMEM231, TMEM232, TMEM245, TMEM254, TMEM259, TMEM63A, TMEM67, TMEM68, TMEM94, TMF1, TMT1A, TNFRSF19, TNKS, TNNI3, TNRC6A, TNRC6B, TOB2, TOGARAM1, TOGARAM2, TP53BP1, TP53INP1, TP73, TPCN1, TPPP, TPPP3, TRAK1, TRIM2, TRIM3, TRIM33, TRIM41, TRIM56, TRIM8, TRIP11, TRIT1, TRMT1L, TRMT9B, TRPV4, TSGA10, TSNAXIP1, TSPAN1, TSPAN19, TSPAN6, TSPOAP1, TSPYL4, TTBK2, TTC12, TTC16, TTC21A, TTC21B, TTC29, TTC3, TTC5, TTC6, TTF1, TTLL10, TTLL3, TTLL5, TTLL7, TTLL9, TUBA1A, TUBA4B, TUBB4B, TUBGCP2, TULP3, TUSC3, TXLNB, TXNRD1, TYMP, UACA, UBAC1, UBE2G2, UBE2H, UBE3D, UBL3, UBN2, UBR2, UBR4, UBR5, UBXN10, UBXN11, UBXN7, UCP2, ULK4, UNC119B, UNC93B1, UPF1, UPF2, USP2, USP34, USP43, UTRN, UVSSA, VEZF1, VIM, VPS13A, VPS13B, VPS13C, VPS53, VRK3, VSTM2L, VWA3A, VWA3B, WDFY2, WDFY3, WDPCP, WDR11, WDR13, WDR19, WDR26, WDR27, WDR31, WDR35, WDR38, WDR49, WDR54, WDR73, WDR90, WDR93, WEE1, WHRN, WNK1, WRAP53, WSB1, WWC1, XPNPEP3, XRN1, XRRA1, YLPM1, ZBBX, ZBTB18, ZBTB20, ZBTB37, ZBTB4, ZBTB7A, ZC2HC1A, ZC2HC1C, ZC3H11A, ZDHHC1, ZFHX2, ZFHX3, ZFP90, ZFYVE16, ZKSCAN1, ZMAT1, ZMIZ2, ZMYND10, ZMYND8, ZNF106, ZNF19, ZNF207, ZNF264, ZNF273, ZNF292, ZNF3, ZNF33A, ZNF33B, ZNF440, ZNF474, ZNF487, ZNF493, ZNF507, ZNF518A, ZNF606, ZNF609, ZNF621, ZNF638, ZNF664, ZNF83, ZNFX1, ZSCAN18, ZZEF1

Column: jciinsight-7-159832-s066.xlsx-cl_14_ciliated-Unnamed_0
Caption: Supplemental table 3
Genes (560): ABCA13, ABHD2, ACYP1, ADGB, ADRA2A, AGBL2, AGR2, AGR3, AK1, AK7, AK9, AKAP14, AKAP9, AKNA, ALCAM, ALDH1L1, ALDH3B1, ANKRD28, ANKRD37, ANKRD42, ANKRD66, ANKUB1, APOBEC4, APOO, ARFGEF3, ARHGAP18, ARL3, ARMC2, ARMC3, ATF7IP2, ATP5IF1, B3GNT5, B9D1, BASP1, BBOF1, BCAS1, BPIFA1, BPIFB1, BUD23, C10orf67, C11orf16, C11orf97, C12orf75, C1orf87, C20orf96, C21orf58, C22orf15, C6orf118, C7orf57, CABCOCO1, CALM1, CALM2, CAPS, CAPSL, CARS1, CATIP, CATSPERD, CC2D2A, CCDC125, CCDC146, CCDC17, CCDC170, CCDC180, CCDC181, CCDC190, CCDC191, CCDC30, CCDC33, CCDC39, CCDC40, CCDC69, CCDC74A, CCDC74B, CCDC78, CCDC80, CCDC81, CCL15, CCN2, CCP110, CD164, CD164L2, CD24, CD59, CDC42EP5, CDHR3, CDHR4, CDKL1, CDS1, CEACAM5, CEP126, CERKL, CES1, CES4A, CETN2, CFAP100, CFAP107, CFAP119, CFAP126, CFAP144, CFAP157, CFAP184, CFAP210, CFAP221, CFAP251, CFAP263, CFAP276, CFAP298, CFAP299, CFAP300, CFAP36, CFAP43, CFAP44, CFAP45, CFAP46, CFAP47, CFAP52, CFAP53, CFAP54, CFAP57, CFAP58, CFAP65, CFAP69, CFAP70, CFAP73, CFAP74, CFAP77, CFAP90, CFAP91, CFAP95, CFAP96, CFLAR, CHST9, CIB1, CIBAR2, CIMAP1B, CIMAP3, CIMIP1, CIMIP2B, CIMIP6, CKB, CLDN3, CLMN, CLXN, CNTRL, COPRS, COQ4, CRACDL, CREB3L1, CRIP1, CRYM, CSPP1, CST1, CST3, CTNNAL1, CTSS, CTXN1, CYB561, CYB5A, CYP2F1, CYP4B1, CYSTM1, DAW1, DCDC1, DCDC2B, DHRS9, DHX32, DIAPH2, DIXDC1, DLEC1, DNAAF1, DNAAF11, DNAAF3, DNAAF4, DNAAF6, DNAH10, DNAH11, DNAH12, DNAH2, DNAH3, DNAH5, DNAH6, DNAH7, DNAH9, DNAI1, DNAI2, DNAI3, DNAI4, DNAI7, DNAJA4, DNAJB13, DNAJC10, DNAL1, DNALI1, DNPH1, DPCD, DPY30, DRC1, DRC10, DRC12, DRC2, DRC3, DRC8, DRC9, DSTN, DTHD1, DUSP18, DYDC2, DYNC2H1, DYNC2I1, DYNC2I2, DYNC2LI1, DYNLL1, DYNLRB2, DYNLT1, DYNLT2B, DYNLT4, DYNLT5, DZIP1L, DZIP3, ECRG4, ECT2L, EFCAB10, EFHB, EFHC1, EFHC2, ENAH, ENDOG, ENKUR, ENPP4, ENPP5, EPB41L4B, EPPIN, ERICH3, ERICH5, EZR, FABP6, FAM174A, FAM216B, FAM227A, FAM229B, FAM81B, FANK1, FBXO15, FCGBP, FHAD1, FILIP1, FOXJ1, FRMPD2, FSD1L, FTH1, GCC2, GET1, GFPT1, GLIPR2, GON7, GPR162, GSN, GSTA1, GSTA2, H2AJ, HAGH, HAGHL, HBA2, HBB, HIPK1, HMGN3, HOATZ, HSBP1, HSD17B13, HSP90AA1, HSPA8, HSPBP1, HSPH1, HYDIN, ICA1L, IDS, IFI27, IFT172, IFT22, IFT25, IFT27, IFT38, IFT43, IFT54, IFT56, IFT57, IFT74, IFT81, IFT88, IFTAP, IGFBP2, IGFBP7, IK, IQCE, IQCK, IQUB, IRX3, JTB, KCNE1, KCNE3, KCNRG, KIAA2012, KIF19, KIF21A, KIF27, KIF3A, KIF3B, KIF5B, KIF9, KLF2, KLF6, KLHL6, LARP6, LCA5, LCA5L, LCN2, LDLRAD1, LGALS3, LIAT1, LRP11, LRRC10B, LRRC23, LRRC34, LRRC4, LRRC46, LRRC61, LRRC71, LRRC73, LRRIQ1, LRTOMT, LYPD2, LYZ, LZTFL1, MAP1A, MAP1B, MAP3K19, MAP6, MAP9, MAPK15, MARCHF10, MB, MDH1B, METRN, MGLL, MLF1, MNS1, MOK, MORN2, MORN3, MORN5, MPC2, MRLN, MS4A8, MSLN, MSMB, MTURN, MUC15, MUC16, MUC5AC, MUC5B, MYCBP, NANS, NBEA, NEK10, NEK11, NEK5, NHERF2, NME5, NME7, NPHP1, NQO1, NUCB2, NUDC, NWD1, ODAD1, ODAD2, ODAD4, ODF2L, OMG, ORAI2, OSCP1, P4HTM, PACRG, PALMD, PCM1, PDE8B, PDLIM4, PGM2L1, PI3, PIERCE1, PIGR, PIH1D2, PKIB, PKIG, PLAAT3, PLAC8, PLEKHB1, PLEKHG7, PLPPR3, PLTP, POLR2I, POU2AF1, PPIL6, PPOX, PPP1R14C, PPP1R36, PPP1R42, PRDX5, PRKAR1A, PROM1, PRR15, PRR29, PRR7, PSCA, PSENEN, RAB11FIP1, RAB36, RABL2A, RABL2B, RAMP1, RFX2, RFX3, RGCC, RGS22, RIBC1, RIBC2, RIIAD1, RIPOR2, ROPN1L, RP1, RPA3, RPGR, RRAD, RSPH1, RSPH3, RSPH4A, RSPH9, RUVBL1, RUVBL2, S100P, SAA1, SAA2, SAMD15, SAMHD1, SANBR, SARAF, SAXO2, SCGB1A1, SCGB2A1, SCGB3A1, SEC14L1, SEC14L3, SECISBP2L, SERPINB6, SFXN3, SGMS2, SHROOM3, SLC22A4, SLC26A2, SLC27A2, SLC31A1, SLC44A4, SLC7A2, SLFN13, SLPI, SMAP2, SMIM14, SMIM22, SMPD2, SMYD2, SNTN, SPA17, SPACA9, SPAG1, SPAG16, SPAG17, SPAG6, SPAG8, SPATA17, SPATA18, SPATA33, SPATA6, SPDEF, SPEF1, SPEF2, SPMIP6, SQLE, SRI, SSBP4, ST3GAL6, STK33, STMND1, STOML3, STOX1, SYAP1, SYNE1, SYTL2, TAX1BP1, TCTN1, TEKT1, TEKT2, TEX26, TEX9, TFF1, TFF3, TFPT, TGM2, TIPE1, TJP3, TMC5, TMEM107, TMEM14B, TMEM190, TMEM231, TMEM232, TMEM67, TMF1, TPPP3, TRIP13, TSGA10, TSPAN1, TSPAN19, TSPAN3, TSPAN6, TSPAN8, TSTD1, TTC21A, TTC29, TTLL10, TUBA1A, TUBA4B, TUBB2A, TUBB4B, TUSC3, TXNRD1, UACA, UBB, UBXN10, UBXN11, UCP2, UFC1, VIM, VMO1, VSIG2, VWA3A, VWA3B, WDR38, WDR49, WDR54, WFDC2, WFDC6, ZBBX, ZC2HC1A, ZDHHC1, ZKSCAN1, ZMYND10, ZNF106, ZNF440, ZNF487, ZNF664

Column: jciinsight-7-159832-s066.xlsx-ionocyte-Unnamed_0
Caption: Supplemental table 3
Genes (746): ABHD12, ACAT1, ACSL1, ACSL3, ACTB, ACTG1, ACTN1, ACTR3B, ACTR3C, ADCY5, ADGRF1, ADGRF5, ADI1, ADIPOR2, ADM, AFDN, AFF4, AHNAK2, AKAP7, AKIRIN1, AKR1B1, ALDOA, AMACR, AMPD3, ANK2, ANKRD10, ANKRD12, ANKRD37, ANKRD9, ANXA3, ANXA4, AP2B1, APLP2, APOL1, APOL2, AREG, ARHGAP12, ARHGAP18, ARHGEF28, ARID3A, ARL4A, ARL6IP5, ARLN, ARMCX3, ARSJ, ASCL3, ATF4, ATL1, ATL2, ATP10D, ATP1A1, ATP1B1, ATP2A3, ATP5F1B, ATP5F1C, ATP5F1D, ATP5MC3, ATP5PF, ATP6AP2, ATP6V0A4, ATP6V0B, ATP6V0D2, ATP6V1A, ATP6V1B1, ATP6V1C2, ATP6V1D, ATP6V1E1, ATP6V1F, ATP6V1G1, ATP6V1G3, ATP6V1H, ATP7A, AUTS2, B2M, B3GNT2, B4GALT6, BACE2, BACH1, BAZ2B, BBX, BCL2, BCL2L1, BEST3, BHLHE40, BIK, BLNK, BNIP3, BNIP3L, BPIFA2, BRI3, BRWD1, BSG, BSND, BSPRY, BTG2, C11orf16, C12orf75, C1orf115, C1orf122, C1orf21, C9orf152, C9orf78, CACNB3, CALM2, CAMTA1, CAPN2, CARD19, CBR1, CCDC107, CCDC183, CCDC186, CCDC28B, CCDC34, CCDC50, CCDC68, CCND3, CCNDBP1, CCNG2, CCNI, CD24, CD2AP, CD46, CD59, CD9, CDA, CDC14A, CDH22, CEL, CENPC, CENPM, CENPW, CFTR, CGGBP1, CGNL1, CHAC2, CHCHD10, CHCHD2, CHD6, CHD7, CHRM3, CHST15, CIPC, CITED4, CKB, CLCNKA, CLCNKB, CLDN3, CLN8, CLNK, CMTM8, CNN3, COL21A1, COPRS, CORO7, COX17, COX20, COX5B, COX6A1, COX7A1, COX7A2, COX7B, COX8A, COXFA4, COXFA4L2, CPEB4, CRACR2A, CSPG5, CTSL, CTSS, CTTNBP2, CUEDC1, CUTA, CXCR4, CXXC5, CYB5R3, CYCS, DAAM1, DBI, DBN1, DDAH2, DDIT3, DDT, DDX4, DEFB1, DGKI, DHCR7, DHRS7, DHX36, DMRT2, DNASE2, DOCK4, DPY19L2, DSC2, DSG2, DSP, DST, DSTN, DUSP4, DYNC1I2, DYNLRB1, DYNLT3, ECI1, EEIG1, EFHD1, EGLN1, EGLN3, EIF1, EIF1B, EIF2AK1, EMC10, ENC1, ENO1, ENO2, EPB41L4B, EPCAM, EPS8, ERG28, ERLEC1, ERLN, ERO1A, ERP29, ERRFI1, ESPN, ESRRA, ESRRG, ETS2, FAM114A1, FAM131C, FAM13C, FAM234A, FAM24B, FAM3B, FAM3C, FAM43A, FAM50A, FARP1, FBXO32, FBXO34, FDFT1, FDPS, FKBP5, FNBP1L, FOLR1, FOSL2, FOXI1, FOXI2, FOXP1, FRK, FTH1, FUNDC2, FYB2, GABARAPL1, GABRB2, GADD45G, GALK1, GAPDH, GAREM1, GAS6, GBP2, GHITM, GLUD1, GMPR, GNA11, GNAS, GNB1, GNG11, GNGT1, GOLGA4, GOLM1, GOT1, GPI, GPM6B, GPRC5B, GSE1, GTF2F2, H1-0, H3-3B, HACD3, HAGH, HCCS, HEPACAM2, HERPUD1, HES6, HIGD1A, HILPDA, HIPK2, HLA-A, HLA-B, HLA-C, HLA-E, HLA-F, HLA-G, HMGB3, HMGCS1, HMGN1, HPS5, HSD11B2, HSD17B12, HSP90B1, ID3, ID4, IDH2, IDI1, IDS, IFI27, IGF1, IGFBP5, IL6ST, IMPA2, INPPL1, INSIG1, INTS12, IQGAP1, IQGAP2, IRS2, ISCA1, ISG20, ITGA6, ITIH5, ITPR2, ITPRID2, JADE1, JAK1, JUND, KANK2, KAZN, KCNMA1, KCNQ1, KDM3A, KIAA0232, KIF13B, KIFAP3, KIT, KLC1, KLF10, KLF6, KLHL23, KLHL24, KMT2E, KRT18, KRT7, KRT8, KTN1, LAMA4, LAMB2, LDHA, LDLR, LGALS1, LGALS3, LGMN, LHFPL7, LIMA1, LIMCH1, LLGL2, LONRF1, LPCAT2, LPGAT1, LRRFIP2, LTBP2, LUZP1, MAB21L3, MACF1, MACO1, MACROH2A1, MAD2L2, MAF, MAFF, MAGI1, MAL, MAN2A1, MAOA, MAP1B, MAP1LC3A, MAP1LC3B, MAP3K8, MAP4, MAP4K4, MARCHF10, MARCKS, MARCKSL1, MCF2L, MCRIP1, MCRIP2, MCUR1, MECP2, MEGF9, METRNL, MFHAS1, MFSD6L, MGAT4A, MGAT5, MGLL, MGST1, MICAL3, MIEN1, MIF, MMP24OS, MOB3B, MORC4, MPC1, MPC2, MPZL1, MRFAP1, MSANTD4, MSI2, MSMO1, MTDH, MTHFD2L, MTMR3, MTSS1, MUC20, MXD1, MXD4, MXI1, MYL6, MYLIP, MYO10, MYO1C, MYO6, N4BP3, NAA35, NAALADL2, NAPG, NARF, NAV2, NAV3, NCALD, NCKAP5, NCOA7, NDRG1, NDUFA5, NDUFA6, NDUFAF4, NDUFB2, NDUFB9, NDUFS2, NDUFS5, NDUFS7, NDUFV2, NEDD4L, NEU1, NEURL1, NGFR, NICOL1, NIN, NIPSNAP2, NKTR, NNT, NOSIP, NOVA1, NPC2, NPEPPS, NRIP3, NRP1, NRP2, NRXN3, NT5DC3, NUDT16L1, OPTN, OSBPL1A, P4HA1, PACRG, PACS1, PAIP1, PARVB, PBXIP1, PCBP1, PCSK1N, PDCL, PDE1C, PDE9A, PDZD8, PEDS1, PFKP, PFN2, PGAM1, PGAP6, PGK1, PGP, PGRMC2, PHACTR3, PHB1, PHLDA1, PHLDB2, PHYH, PIM3, PINK1, PIP4P2, PKM, PKP2, PLAAT4, PLCB4, PLCG2, PLEKHA3, PLEKHB2, PLEKHF2, PLEKHJ1, PLK2, PMAIP1, PNMA6A, PNPLA8, PON2, PPARGC1A, PPDPF, PPIA, PPP1R12B, PPP1R14B, PRDX2, PRKAA2, PRKAG2, PRKRA, PRKX, PROX1, PRRC2B, PRSS8, PRXL2A, PSAP, PSD3, PSEN2, PSMB8, PSMB9, PSMG1, PTAR1, PTGER3, PTGS2, PTPN21, PTPRE, PTPRJ, PYGB, QPCT, QSOX1, RAB11FIP1, RAB11FIP4, RAB3IP, RAB40B, RAD23B, RALA, RALGAPA2, RAMP2, RARRES2, RASD1, RASEF, RASSF6, RBL2, RBP1, RBPJ, RCAN2, RDH11, REPIN1, RERE, RERG, RETREG1, RFK, RGCC, RHEB, RHOU, RLF, RNF11, RNF152, ROCK1, RORC, RPA2, RRAGD, RSRC2, RUNX2, RWDD4, RXYLT1, SAT2, SAV1, SC5D, SCAPER, SCARB2, SCD, SCG2, SCIN, SCN9A, SCNN1A, SCNN1B, SCNN1G, SCUBE2, SDC2, SDC4, SDCBP2, SEC11C, SEC14L1, SEL1L, SELENOK, SEMA3C, SEPTIN10, SERINC1, SERPINB9, SFTPB, SH2D4A, SH3BP4, SH3TC1, SHISA8, SHROOM3, SHTN1, SIGIRR, SINHCAF, SIRT2, SKAP1, SLC12A2, SLC14A1, SLC16A3, SLC25A11, SLC25A25, SLC25A4, SLC25A5, SLC29A1, SLC2A1, SLC2A12, SLC35F3, SLC38A1, SLC3A2, SLC43A2, SLC4A11, SLC9A2, SMAD1, SMCHD1, SMIM10L1, SMIM24, SMIM5, SMPDL3A, SMS, SNTB1, SNX9, SOCS1, SOS1, SOWAHC, SOX4, SOX9, SP100, SPAG9, SPIRE1, SPOCK1, SPOPL, SPTBN1, SQLE, SRARP, SRGAP1, ST14, ST3GAL5, STAC2, STAP1, STAT1, STIP1, STK39, SUB1, SUCO, SUGT1, SUSD3, SVIP, SYCE1L, SYNE2, SYT17, TACC2, TANC2, TAOK1, TAP1, TAX1BP1, TBC1D1, TBC1D14, TBC1D4, TCEAL3, TDRD3, TFCP2L1, TFG, TFPI, THBS1, THEMIS2, THRB, THUMPD3, TIMP2, TIMP3, TLE1, TLE4, TM4SF1, TMEM141, TMEM171, TMEM38A, TMEM51, TMEM53, TMEM61, TMEM87A, TMF1, TMPRSS11E, TMPRSS13, TMPRSS3, TMSB10, TMSB4X, TMTC3, TNFRSF12A, TOM1, TP53BP2, TP53I11, TPD52, TPI1, TPM1, TPRG1L, TRAPPC4, TRIM47, TRIM8, TSG101, TSPAN5, TSTD1, TTC39B, TTC39C, TUBB2B, TUSC3, TWSG1, UBE2B, UBE2M, UGP2, ULK1, UNC5B, UPP1, UQCRB, UQCRFS1, USP53, VAPA, VDAC1, VDAC2, VEGFA, VEGFB, VGLL4, VKORC1L1, WASHC3, WBP2, WDR1, WDR45B, WLS, WSB1, WWC1, WWTR1, XRCC5, YAF2, YES1, YWHAE, YWHAQ, ZBTB10, ZBTB20, ZFAND6, ZNF292, ZNF503, ZNF652

Column: jciinsight-7-159832-s066.xlsx-tuft-Unnamed_0
Caption: Supplemental table 3
Genes (632): ABHD2, ACADSB, ACSL4, ACSM3, ACTG1, ADD1, ADGRL3, AFF4, AGO2, AK3, AK4, AKAP9, AKIRIN1, AKR1B1, ALAS1, ALKAL1, ALOX5, ALOX5AP, ANKRD13A, ANP32A, ANXA1, ANXA3, ANXA4, AP2B1, APEX1, ARGLU1, ARHGAP12, ARHGEF2, ARHGEF38, ARID2, ARNT2, ARPC5, ASCL2, ASRGL1, ATF7IP, ATN1, ATP11C, ATP2A3, ATP2C1, ATP5F1B, ATP6V0B, ATP6V0D1, ATP6V0E2, ATP6V1A, ATP6V1G1, ATP7A, ATRX, AVIL, AZGP1, B3GNT2, B4GALNT4, BAZ2B, BCL2, BIK, BMX, BNIP3, BNIP5, BPTF, BRD3, BRWD1, BSG, BTF3L4, BTG2, BUB3, BZW2, C1orf115, C1orf122, C5orf24, C6orf132, CABIN1, CALM2, CAMK2D, CAMP, CAPN2, CAPRIN1, CASP6, CBFA2T2, CBFA2T3, CBX3, CBX4, CCDC107, CCDC112, CCDC14, CCNG2, CCSER1, CCT2, CCT3, CCT5, CCT6A, CCT7, CD14, CD24, CD46, CDC50A, CDCP1, CDH1, CDH2, CENPV, CEP135, CEP15, CEP170, CERS6, CFL1, CHD2, CHD4, CHD6, CHD7, CHDH, CHN2, CKB, CKLF, CLCN3, CLDN19, CLGN, CLMN, CMIP, CMTM6, CMYA5, CNKSR3, CNN3, CNOT2, CNPY2, COL9A3, CORO2B, COX20, COX5A, COX7A2, COXFA4L2, COXFA4L3, CREG1, CRYM, CSK, CUL3, CXADR, CXCL14, CXXC5, CYB5A, CYCS, CYRIA, DAAM1, DAB1, DBN1, DCP2, DCTN2, DDAH2, DDX24, DDX3X, DDX5, DDX6, DGKZ, DHRS7, DHX9, DIXDC1, DNAJA2, DNAJB6, DNMT1, DOP1B, DPYSL3, DRAP1, DRC11, DSG2, DSP, DYNC1H1, DYNC1LI2, EEF2, EGR3, EHF, EHMT1, EIF3A, EIF4A1, EIF4G2, EIF5A, ELAVL1, ELOVL4, ELOVL7, ENC1, ENO1, ENPP4, EPB41L1, EPCAM, EPS15L1, ESPL1, ESPN, EVL, EXOSC4, EZH2, FAM117A, FAM222A, FAM89B, FAT1, FAT3, FBLIM1, FBXO32, FCHSD2, FEM1C, FKBP9, FNBP1L, FOXI1, FRAT2, FRY, FUBP1, FURIN, FXYD6, FYB1, FZD3, G3BP2, GADD45A, GADD45G, GANC, GAPDH, GCLC, GDE1, GJC3, GLRX, GLUD1, GMCL1, GNAI2, GNB1, GNG13, GPR137B, GRK5, GSE1, GTF2I, H1-0, H1-4, H2AZ1, H3-3A, H3-3B, HAP1, HBS1L, HCK, HDAC2, HEPACAM2, HES6, HIP1R, HIPK2, HMGA1, HMGN1, HNRNPA0, HNRNPA1, HNRNPA2B1, HNRNPAB, HNRNPC, HNRNPDL, HNRNPH3, HNRNPK, HNRNPR, HNRNPU, HOMER3, HP1BP3, HSP90AA1, HSP90AB1, HSPA4, HSPA8, HTATSF1, HTR3C, HTR3E, ID2, IDH2, IFT27, IGF1R, IGF2R, IGSF21, IGSF3, IL13RA1, IL17RB, IL23A, IL37, ILF2, ILF3, IMP4, INPP5B, INPP5D, IP6K2, IRAG2, ITGA3, ITGB1, ITPRID1, JADE1, JMY, JPT1, JUND, KCNN3, KCTD12, KDM1A, KDM4A, KDM5B, KDM6B, KDM7A, KHDRBS1, KIAA1217, KIDINS220, KIF1B, KIF5B, KIT, KLF4, KLHDC7A, KLHL23, KLHL24, KMT2A, KMT2C, KPNB1, KRT18, KRT8, KYNU, L1TD1, LASP1, LDHB, LEO1, LIPG, LPGAT1, LPIN1, LRBA, LRP6, LRRC8B, LUC7L3, LYPLA1, MACF1, MACROH2A1, MACROH2A2, MAN1A1, MAP1LC3B, MAP4K4, MAP7, MARCHF6, MARCKSL1, MARVELD3, MAZ, MEGF9, MELTF, MEX3A, MGAT5, MIF, MINDY3, MIS18BP1, MLLT6, MORC3, MPLKIP, MPRIP, MSI2, MTCL2, MTREX, MTSS1, MUC20, MXD1, MYB, MYC, MYH9, MYO1B, MYO5B, NAP1L4, NARF, NAV1, NCK2, NCMAP, NCOA1, NCOA3, NCOA7, NCOR1, NDUFS2, NDUFS5, NEK6, NEURL1, NFE2L1, NFE2L3, NICOL1, NIFK, NIPSNAP2, NKTR, NME4, NMU, NONO, NPM1, NREP, NRTN, NSD1, NT5C3A, NUCLEOLIN, NUS1, NXPH4, OAZ1, OCIAD2, ODC1, OGA, OGDHL, ORMDL1, OVOL3, P4HA1, PAFAH1B3, PAIP1, PAK2, PAK3, PANK3, PAPSS2, PARP1, PAXBP1, PBXIP1, PCM1, PCMTD1, PDZD8, PFKP, PGK1, PGP, PHAX, PHC2, PHF20L1, PHIP, PHLDA1, PIK3CG, PIK3R5, PIP5K1B, PIR, PKN1, PLA2G12A, PLAGL1, PLCB2, PLCG2, PLEKHB1, PLEKHB2, PLEKHJ1, PLSCR1, POLR2H, POU2AF2, POU2AF3, POU2F3, PPARGC1B, PPDPF, PPFIA1, PPP1R14B, PPP1R1B, PRB1, PRB2, PRB4, PRDX2, PRDX4, PRMT1, PROX1, PRR14L, PRRC2B, PSAP, PSMD1, PSME3IP1, PSTPIP2, PTGS1, PTMA, PTP4A2, PTPN18, PTPRJ, PTTG1, RAB22A, RAB6A, RALA, RALGPS2, RAN, RAPGEF5, RARS1, RASD1, RASSF6, RB1CC1, RBBP4, RBM3, RBM38, RBP1, RCC2, RCN2, REPIN1, REST, RFLNA, RGS13, RIC8B, RICTOR, RNF168, RNF24, RO60, ROCK1, RP9, RPAIN, RSBN1, RSL24D1, SBK1, SCARB2, SDC2, SEC14L1, SELENOK, SET, SF3B5, SFPQ, SFRP1, SH2D6, SH2D7, SINHCAF, SKAP2, SLC12A2, SLC25A13, SLC25A6, SLC26A4, SLC29A1, SLC38A1, SLC44A1, SLC4A7, SLC67A2, SLCO3A1, SLCO4A1, SMAD9, SMARCA4, SMARCA5, SMARCC1, SMARCE1, SMIM10L1, SMTN, SNRNP27, SNRPE, SNX9, SORL1, SORT1, SOX4, SOX9, SPECC1, SPIB, SPRR2A, SPTAN1, SPTBN1, SPTLC2, SPTSSB, SRCIN1, SRGAP1, SRP9, SRSF3, SSR2, ST18, ST3GAL4, STAT1, STAT3, STAU2, STK38, STK39, STMN1, STRAP, SUB1, SUCNR1, SUCO, SUDS3, SUGP2, SUPT16H, SUSD2, SYCP2, SYNCRIP, SYNJ2BP, TAMALIN, TANC2, TAOK1, TBC1D2B, TBCB, TCEA1, TCF4, TCP1, TET2, TGOLN2, TIPARP, TJP2, TK2, TLE1, TLE4, TMEM182, TMEM51, TMEM61, TMEM63A, TMEM87A, TMSB10, TMSB4X, TNPO1, TOMM20, TOP1, TOP2B, TOX3, TPI1, TPM1, TPM2, TRAK1, TRIM28, TRIR, TRPM5, TSN, TSPAN6, TTC19, TUBA1A, TUBA1B, TUBB, TUBB2B, TXNL4A, UBE2D2, UBE2Q2, UBE2S, UBTF, UCP2, USP14, USP22, USP3, USP7, UTRN, VAMP2, VASP, VAV1, VEGFA, VEZF1, VMA22, VSNL1, WAC, WSB1, WSB2, XRCC5, XRN2, YBX1, YWHAE, YWHAQ, YWHAZ, ZBTB18, ZC3H13, ZDHHC3, ZFAND5, ZFHX3, ZKSCAN1, ZMIZ1, ZMYM2, ZMYND8, ZNF254, ZNF292, ZNF33A, ZNF428, ZNF483, ZNF518A, ZNF638
